Source: Rummagene, which extracts columns of genes from supplementary tables. Genes are given as human symbols even where the study used another organism, and not in the table's order.

Genes (1428): TRABD2A RASSF2 CDH7 KLHL34 DISP3 C2orf66 CADM4 PRKCQ SYNPO CCDC3 TSPEAR A1BG MEIS1 RAB40B SEPTIN12 RBFOX1 ELL SERINC2 BORCS6 APCDD1L TCF7L1 KIAA1191 ATP6V1G1 NCF2 PLEKHM1 RAB30 INF2 FRAT2 FAM89A MARK1 PLPP5 NTN4 GRIA3 NLK SEL1L3 HTR1F SEMA5A SCRT1 FRMPD2 ELAVL4 LOXL2 MAP3K4 CAMK2N1 PCDHA5 BEND5 ZHX2 RNF113A SYTL3 SPMIP1 HPGD SIDT1 POLR3B IER2 CA10 GDAP1L1 SLC24A3 GNG8 BAG6 ZNF560 AGPAT4 IL16 CORO7 HLF LTBP2 COL20A1 RYR2 JAZF1 ZNF280D TMEM106A ING3 MARCHF4 SLCO3A1 CDH22 RASD2 SLC10A4 TUSC1 SH2D4B GAD2 CIBAR2 GTF3C1 VAV2 PKD1L1 IL17RA IFI44 RIGI ITPRID2 KLHL7 LMNTD1 GUCY1A2 KCNMB2 TRIM72 CYP2E1 H2AC6 NCOA1 SLC22A14 RNF19A PPM1L PCSK5 ASAH2B PMM1 DACT2 AGER LRCH2 SPTB BCL2L15 APP MLANA CDKL4 VIPR1 AUTS2 SLC25A42 ACADL KLF6 LCOR DRD2 GDAP1 KCTD13 EDARADD CAMSAP3 VAMP4 PIK3IP1 HGD FRAS1 SDC2 LSAMP FARP1 FAM222A FNDC11 KLF13 ZNF516 NPIPB9 CCDC85C IGF2BP3 SLC23A1 CDK5R2 CHODL FAM131B CES5A UQCRB NRIP1 CBLN1 CELSR3 ATP2A1 BAAT MUS81 HDAC5 PANO1 CPO PRDM6 RASL11A KMO SHD SLC28A1 FAM133B AQP8 LAMP3 DNAJA1 SH3BGRL3 ZFP41 SLC6A4 NYAP2 PCDHA11 DCPH1 MYOCOS SAMD11 LRRC3 COL24A1 PKNOX1 CHAT SLC22A7 SCGN IGF1R SRPX2 ZSWIM4 GARS1 ASB14 SHLD3 TENT5A NNMT IRS2 MASP2 ADM5 ERO1B PELI2 LGALS1 CACNA1I FAM124A INTS12 GDPGP1 OVCH1 TRPV4 TMEM236 FOS ABCA4 MYRFL FAM107B NPNT UBALD1 GRM7 ST8SIA5 RIMKLA PHF21B SETD1B SERTAD4 SPRY4 ASPDH ADGRG3 SEZ6 DUSP4 SPATA32 SOX4 FEM1A RUNX1T1 MEST HS3ST5 MAGI2 MOBP BCL11B SP9 VWA5A NOS1AP EGR1 TLL2 NECAB3 CHST2 STAT1 TOX PLGLB1 VASH1 CCDC174 CHADL C12orf42 SRGAP2B ELMO2 PRSS56 RSU1 ARX EPC2 SRF AKR1C1 MFSD6 HECTD2 CYTH2 AK1 NLGN4Y SLAIN1 ADAMTS16 SCN1B ALPK3 TMEM47 ATXN7L3B H2BC5 NPAP1 INKA2 ARMC7 GPM6A LDOC1 KLC2 F10 HOMER1 PIK3AP1 PPP1R1C TREH TNFAIP1 BAALC HPN METAP1D CHN2 AMIGO1 GUCY2C SPAST ELL2 SLC26A7 EOLA1 SMPD1 FRAT1 TMPRSS11A SPRED2 P2RX3 LY6G5C LARGE1 SLITRK3 RBM18 VIL1 PCDHGB4 CDK5 VWC2 UNC80 ZCCHC2 PTPRG WNT9B FLRT3 DKK2 PDE6C ARHGAP27 DYSF KCNRG SULT1C4 ATP11C ATP6V0D1 PPP1R16B MCL1 HACD4 SV2B ZC3H11D FCGBP MRLN RAP2B RD3 DPF3 SMC1B ZNF316 CACNA2D3 PLAC8 TMEM108 CHD3 CNDP1 GAS1 XKR4 RNF123 DGKD C8orf58 FBXW10B IRF2BPL LAMC2 NEMP2 KLF5 SCRT2 ARL9 RAB3D RNF150 CLCN1 PHF23 SRGAP2 CFAP95 KBTBD8 LMOD1 SYT1 POU3F4 FNDC5 SIPA1L2 GC PRRT1 ANKEF1 CDYL2 FSIP2 DCLK2 ACTR5 CHML ZNF195 SERPINE1 ALKBH6 RAB8B PNRC1 BFSP2 SYF2 DDAH1 CPNE8 PDGFD FYTTD1 GPR153 PLBD1 ZPBP MAN1A1 ROR1 YPEL5 SCN7A CCDC28B ACTG2 PAH LANCL1 ITGB8 RUBCN ZBTB1 GFY EQTN SGSM3 RBM44 HSPA1B CEL PDE11A CTSS ARHGEF2 RGN KL IER3 CCNG2 CHRNA9 RCAN1 SOX18 CBLN2 ZNF512B ADAM28 ADCY8 TMEM132A BCL11A KIF3C PCDHGA1 DNAJC4 TMSB4X ZNF737 INPP5E KRT222 PCDHGB6 CBX8 ARID3B KRT10 VSTM2B PITPNC1 VCL CAMK1D NAP1L3 DLGAP1 ZNF704 SAMD14 DNM3 ADAM17 MEI1 C1QTNF2 PCDH17 LTB4R VKORC1L1 NFE2L3 SKAP2 MC1R UBTD1 MIEN1 TMEM132B PCDHAC1 CNOT6L HSPH1 SMNDC1 TRAPPC14 REM2 CRHR2 TEKTIP1 GCNA TMEM86A LHX4 ROPN1L CRB1 SH3RF3 TP53INP1 CHST15 JMJD1C ANKRD50 NATD1 PLS3 STARD13 ARHGAP6 PAPPA2 BCL10 RNF228 SLCO1B1 CHMP1B SLC38A1 LHX8 PANX1 ZNF570 LPAR5 LIMA1 MAP3K14 TERF2IP RGS20 ADAMTS17 TSPYL4 ACTR1A PAK5 RTL8C CA13 FBN1 TCF12 TEP1 SOWAHC GARIN1B ADAMTS1 SLCO1A2 HERPUD2 COMMD6 DCDC2C SLC6A1 MPP3 TOMM40L TSPAN12 CLIC4 YAF2 CLDN6 STXBP5L IGFBP4 KMT5C C1orf105 SLC2A6 ABRACL L3MBTL4 AMER2 NEB MAP4K4 RGS8 CORO1B ELAVL2 CATSPERD CACNG4 TBC1D30 ZYX USP19 LGALS8 GLRX PDE1C PDE4DIP EIF1 KCNC3 IMPG2 NCOA4 A1CF C12orf75 BEST1 ADGRB3 SCARF1 MYOT PIK3CB SERTAD3 AKAP14 CDH8 MT1E CNTNAP4 ANKRD37 NDUFA8 GALNT13 CTTNBP2 EXT1 DPYS SGCG KCNH3 ICA1 TMEM255B SPRY1 RASGRF2 HSF5 FUT4 FAT3 KCTD16 CRABP1 TAX1BP3 IGF2BP2 PRSS55 RELA FAM153A RENBP LEAP2 SEMA3B SST FAM89B ABCA6 ESRRA KCNAB3 CALB1 MXD1 P2RY11 PCSK2 LMOD2 OTOA GDI1 PDS5B PDE1A MED17 TRIB1 EIF4A2 SETD7 PPP1R15A RIPOR2 TIAM1 ATP6V1E1 PAPSS1 SUN2 DUSP1 LAMB1 FOSL1 ZNF772 MEX3B GALNT3 CLDN15 TYW1B UNC13C TRA2B TIGAR TGFA TM4SF20 OXR1 GSDME TMC5 KCNK1 CCSER1 MAP1A TIPE3 XKR7 RUSC1 HSPA1A ULBP1 SAT2 DNAJB1 THSD7B LRFN5 GMDS KLHL29 TSPAN5 DHRS3 PRKCA IGLON5 TMEM81 HFE H2BC21 EDIL3 ZNF281 IRF2BP2 DOK3 RORB SLCO4C1 CNTN4 NSMCE3 CSDC2 PDK3 FBXO11 QSOX1 PLA2G12A BBLN TM9SF3 EPHA5 REPS2 IGFBPL1 HRH3 GAGE10 PRR36 OR2F1 GPR156 CLK1 BACE2 UNC5D TBKBP1 NCOA2 WWP1 BARX1 ADGRG2 PTPRT KLHL9 CCDC112 GAREM1 CDKN2B MT1G CHORDC1 USP32 EHBP1L1 BATF3 KCNG2 SH3RF2 ACKR2 SACS RAPGEF5 TCP1 SLITRK1 ZSWIM6 PCDHB10 ADRA1D CGNL1 MLLT11 BEST3 USP7 PRKD1 WDR97 BLOC1S3 BCL2 SLCO6A1 TBCC TEPSIN SPMIP3 SLC9A5 FBXL22 SERPINB8 RTL6 PCDHGA3 TLCD3B TWIST1 CAPN12 CRACD OTUB2 NPTXR EFCAB8 RBM48 ATXN7L2 HAPSTR1 ZNF229 SCG3 AKT1 SHC3 NPY2R SVEP1 OR51D1 NMT2 MAP3K1 PDP1 TMEM121B NRXN3 CFL1 MAGIX ST8SIA4 CIB4 CELF2 PCDH11X LRRK1 MTM1 CHSY3 RASSF5 CKM ANKRD65 CUX2 PPP1R1B GFOD1 PTGFR ZNF536 HEPACAM2 MAP1LC3B ZBTB10 CCDC71L GARIN1A SYNE1 PCGF5 ZDHHC11 GOLGA6L2 RHOD CPS1 GRM8 GSTA4 CDS1 LMO4 NHLH1 APCDD1 PRRT4 SERP2 TRIM67 TNNC2 GAS2L1 RBFOX3 RGL1 SFXN3 NETO1 RABIF GXYLT2 SAMD5 TCF4 CNN2 SYTL5 TAF5L SLC44A1 LRRC66 ZFTA CACNG6 PROKR2 SFMBT2 ROM1 TEX29 DNAJB6 FCRLB PPP1R14C MYD88 FXR2 LBH DLX2 MSH4 DOCK10 DRD3 FAM174A SIK1 OGT DCX NAB2 PTH2R ADAM8 RPP25 ROBO4 CREG2 RPAIN KDM6B ERRFI1 DLGAP3 C1QTNF1 GLDN RELL2 SGMS2 SP8 DRD1 KCNE1 DPYSL5 TUBA8 TAF1B TCEAL2 SEPTIN5 IL5RA STXBP2 TPM4 PLEKHD1 SH3BP2 LRGUK CRLF1 CCNP ARL4D MASP1 ZFTRAF1 IFI16 ZNF711 UBQLN2 GLRA1 FNDC4 HMCN2 RFFL ANGPTL4 CCDC117 ACTB SLC22A1 LIG4 DACT1 ETV5 ALOXE3 TXN AMER3 GPR139 PNLDC1 SOX3 C14orf132 RPS11 NPPA DRC3 MPP1 DNAH10 LRP8 CYB561D1 MAF INA HRH1 ARID5A RBP1 PNPLA1 MAFB CCSAP AKR1C3 ACTL6B ANOS1 LRTM1 KLF16 MICU3 SLC35B4 ERBB4 SEZ6L2 ACOXL GRIP2 CD2AP FAM171A1 RORA MAPK10 WNT2B SMAD9 GPR35 CFTR GNAT2 EGR4 ID2 PYGM GMIP NXPH2 FMNL1 FSTL4 OPALIN STC1 SMOC2 SETBP1 ATG2A GRIA4 CKMT2 ARFGEF3 STAT3 CCDC85B PCYT1B SRD5A3 PTPRM MOSPD1 SLC25A34 DCK CHRNB2 MAPK7 LDHC HDAC11 ETS1 RBMS3 DDR2 SNPH RANBP6 SVOPL PCDHB9 FOXO3 DMD CHAC1 HSD17B2 MAP1S FLACC1 PHKA2 ZNF223 DEF6 SLC25A18 HSPA2 ELOVL6 AKAP5 ABHD13 RPS6KL1 TG DNAJC10 CPLX2 STMN2 MSL3 KIZ LYRM9 EPHA3 TBX15 QRFPR BACH2 CMPK2 TRIM2 PGAM2 NR5A2 C19orf38 RAI2 C19orf85 NKPD1 CILK1 SYTL4 TMPRSS15 CFAP161 MICAL1 NOVA1 USP12 GPC2 ARHGAP4 ESRRB HHIPL1 PRSS3 MYO15B UST PCDH11Y TTPAL OSTN TSC22D3 FUT9 AP1S3 TBC1D4 GIPR GADL1 NTSR1 TMEM213 ZNF284 ENTHD1 ESR1 PDZRN3 TFAP2B DEDD2 SACK1E ADGRL4 CSAD JSRP1 ROBO2 SLC30A1 INMT SPATA13 TGFBR3 COL9A2 MFSD12 CNKSR2 IER5 CCK CAPS SLC24A1 GRIP1 TDG NBEA NFIB TRPM1 GALNT15 NRSN1 TMEM43 SYT6 TNFSF13B RARA ARC CABLES1 ZMAT4 TLE5 CALHM4 STYK1 TPH2 IL21R GRIA1 MINAR2 CALB2 PALD1 COX7C OIT3 RABGGTA FSCN3 TRHR CITED1 OCIAD2 SPSB3 TTBK1 TRPC4 SLC35F3 LONRF3 TBCEL-TECTA ZNF547 C1orf226 AAK1 TAC3 PIP5K1B LRRC8B MT1X DNAJB5 BMP6 LHX6 RERE CYRIB CRAMP1 MT2A KCNA1 VGF NFKBIE OLA1 PRICKLE1 IL12RB2 NPIPB6 ABCB5 SIGIRR DAB1 PPP3CA LRRC8C ADRA1A ZNF75D DBN1 ADD2 POU3F2 MRAP TRPC6 AMH AZU1 GHDC SMDT1 RFX8 FAM194C MXD4 ZNF513 PROX1 ADCY2 SNX29 GXYLT1 JUN BHLHE22 EPHX4 NAB1 ST18 KLHL13 SLC38A2 PDGFC KLF7 FAM110B HSP90AA1 SHB PDYN C5AR1 CADPS FRA10AC1 EPHA6 ERMP1 HORMAD2 RAP1GDS1 SPRED3 IRX5 STK32B SLC45A1 DLX6 DLGAP2 HCLS1 CSMD1 MARCHF3 NR3C1 KITLG C21orf91 CHRNB1 DGKI PIWIL4 PRDM1 ARL15 JMY GNA14 ZNF117 SOX6 CPTP GRAMD1A ZNF714 RPRM SIDT2 EML3 MMP2 CACNG3 MRPL18 MPP4 CCBE1 NXPH1 LRCH4 TSPYL5 ZNF653 ALDH8A1 MGRN1 CHRNA10 GALNT17 ZNRF2 ANO10 CCDC88A EGR3 C1QTNF3 USE1 C11orf96 SCART1 IKZF1 TMEM198 SELPLG SLC7A5 ATP6V0A1 ACMSD BEND4 DUS4L-BCAP29 TMSB15C AKAP19 MYRIP CBX4 RMC1 APOBEC4 DCHS1 ASS1 ATP6V0A4 CALN1 ADA2 PALM2AKAP2 LPP RGMB TRAPPC2B NMNAT2 STUM TTC3 ADGRB1 RGS6 PCDHB2 EYS TET3 KIRREL3 CCDC170 HOMER3 FERMT3 ENPP1 RIMS2 TCP11L2 BACH1 TMEM151B UBE2Q1 PCDH7 MAP2 ZNF430 CLNK DNAH8 C20orf204 ARAP2 USP50 NCAN TSPO GRHL1 ADAMTS10 ARHGEF26 BMP2 SLC16A2 ROGDI PREB CYTH3 SEMA6D HTATSF1 DOK6 WDR1 PDZRN4 H3-3B PHLDA1 ELAVL3 ENTREP2 CDV3 GRIK3 HEXIM1 A3GALT2 POM121 PLEKHO1 PABIR1 PLCB2 C18orf32 CRISPLD2 DCC SSTR2 RYBP RARB BCHE SOX11 TRIM39 DNAJA4 C6orf47 CFAP100 SPON2 MAPK8 CRACR2A HHAT SHISA7 PRSS51 SPACDR RSPO3 RHOH ZXDB RUNDC3A SVBP SMCR8 SEMA3A CNKSR1 COX6B2 ZBTB16 STK31 RIPPLY2 FSTL5 UNC13D PALS2 PDE4D SP3 GAD1 ERICH2 NCAM1 ZIC3 RTL5 SPATS2 MPP7 PPP1R14B REC114 DLX5 TMEM131L ZFAND2A PDK2 ASPHD1 GALNT14 NETO2 ATF3 CDH1 EPHX3 RAMACL ATOSB KIF21B ACTG1 EME2 BTBD16 MARCHF9 MIDEAS AFF2 CCDC83 RND3 DLX1 PCDHGA8 SRGAP2C JPH1 RAPGEF4 RASL10A RERGL IGF1 IPO13 PCDHA10 DRC5 KDM7A SLC6A13 LRIF1 RIPOR1 MUC4 TGFB2 CPEB2 LHFPL3 PPP1R10 GSG1 FAM174C TATDN2 SLC32A1 NIBAN3 SLC16A8 DNAH3 NEGR1 ADRA2A LZTS1 KLC3 CORO1C TULP4 TRAFD1 TUBB3 SLC14A2 ARHGAP40 STC2 ANO8 STAT6 SGIP1 IGSF21 PDE2A MYC TECTA CXCL13 EBF3 FGFR4 CDKL5 BMP3 CLCN4 UFM1 ANGPT2 AVIL EGR2 CIART KCNC2 GPR137B TRPM2 TUBB2A NOL4 ITGA10 FAM209A GLS PLLP CACFD1 ARL2BP TNFRSF12A SEPHS2 EPS8L2 CBLB PRLHR GPR83 ADAMTSL1 NPY CCDC154 PEAK1 SATB1 ZNF608 SLC45A2 CCP110 OLFM2 DACH2 RIPOR3 MORN5 LMBR1L MNT BBOX1 ARHGAP23 AFF3 MT1F PLXNA4 GALNS SEMA6C ZEB2 PCDHB15 COXFA4L3 SLC2A9 ARHGAP20 PEDS1 VMAC JMJD6 NPAS1 CAPN13 TP53INP2 CD200 CLIC2 ARRDC4 PLA2R1 BAIAP2 ZFY EPOP ZSWIM5 STAC3 MXRA8 L3MBTL3 XYLT1 CDH2 CYP19A1 TMTC1 WIPF3 FBXO25 FHL2 RAB3IP FZD9 ISY1-RAB43 PLK2 TBL1X SSC5D TEX261 SULF1 TAGLN3 MS4A8 TMPRSS11D ZIC2 TEX14 ABCA1 LAMB4 CHRM4 ASIC3 CD226 PAM SLC6A6 QTMAN MAGEL2 DNMBP KCNH1 PLEKHA2 DAPK1 ETV1 FGD5 RNASET2 WBP2 FZD1 HAGH DUSP5 VWA5B2 ZNF628 WNT7A ACRBP
Column: 41398_2026_4396_MOESM7_ESM.xlsx-Table_S2-B1_SST_CCK_cortical_interneurons

Genes (1394): ARRB1 GIPR SMYD2 RAB9B DNAJC6 FLI1 KLHL35 CORO2A SNCG LYPD1 CYGB KLHL14 FSTL5 GUCY1A1 CATSPERB MAP3K6 ETS2 NUTM2G CLEC2L SLC35F2 TBC1D2B ATP2B1 GCKR DNAJA4 ARHGAP6 OR2L2 PGM2L1 DRC7 SHC4 BSN SLIT3 ERC2 ABCC9 RBFOX3 GNG13 ZFP30 KLHL8 HPSE2 IQCM CDK5R2 CDH20 LRRC56 QRFPR URGCP PODNL1 CACNG5 CACNG2 HHIPL1 LIN7C ATG9B CDH17 OGDHL PPP2R2B DMD LY6H TMEM14A GAS1 LMOD1 HHIP TECTA PLCB1 ZPBP SCUBE1 NFASC EPCIP ZCCHC7 OR6A2 GPLD1 NPTX1 PTPRK PCDHA13 GRIA2 SNTB2 ARPP21 VAV2 MTUS1 BCOR PRKG1 GATA2 DNAJB7 PTPRJ MEGF11 RNF150 STOM SSTR2 PTGES3L NR3C2 SLC6A12 SPMIP1 ADD3 SUSD4 EQTN SLC7A8 EIF5AL1 GBE1 PRKAR2B PAK6 LKAAEAR1 ZNF14 VSTM2B SAXO5 GAD1 USP35 CPNE9 AK5 TRPM3 GULP1 SCRT2 GARNL3 ABLIM3 ZNF382 P4HTM ZFPM2 TMEM63C SPRN SV2A NAP1L3 LRCH1 COL26A1 AMPD3 HS3ST5 RCAN3 KCNJ3 CNRIP1 CNTN2 YY2 GPR27 SLC35C1 SLCO2A1 UNC5A SVOP SERPINI1 TSSK3 MARCHF1 GORASP1 GC GSG1 GAD2 ATP8B4 C10orf90 APBB1 P2RX7 KCNK9 PLCB4 PLPPR1 ANGPT1 EPS15 CHD5 HCN4 GABRB3 MAST1 PCP4 UBASH3B NGF PANX2 TRPC3 PPP1R13B SYT16 FREM3 PIK3R5 SLITRK6 NEXMIF PNOC UBR3 CCDC154 RUNX1T1 WDR44 LAMB3 CC2D1A GRIN2D PRIMA1 PEX5L NEUROD1 SCMH1 CARS1 C22orf42 MFSD6 PCSK6 PRCD RAB4B PTPRU ASPH GAL SAMD12 THSD4 CYSLTR2 PLXNA4 RHOU GUCY1B1 DNAH12 ANKRD30BL LSM11 BIVM KCNE2 CACNA1E PLPPR5 ZNF441 LPO RGS6 ZFHX4 GNAZ MVB12B CLIC2 A1BG ZDHHC11B MATK WWC1 ZNF484 HAL CPNE4 AVL9 TMEM114 HPCAL1 TMEM266 RSPO2 GADD45A COG1 ANKRD53 NEFL ARHGEF28 FAM20C PGBD5 AKR1D1 NLN DOCK11 CDH24 CHGA CNTNAP5 INPP5B SCAMP5 GABRB1 NUTM1 EPHA6 RNF112 INSM1 SGTB SLC6A15 CACNA2D2 IRAK2 TMEM35A CELF4 NAP1L2 ANO3 AJAP1 COL13A1 FAM163B IRX3 JPH1 SLC25A20 ADRA1A EPB41L4A ACVR1B CDK5R1 CADM1 H2BC6 PPP3CA ZNF703 MYO3B SGCZ DUSP5 EML1 CHRNA3 C1orf115 HRH3 XKR7 TRANK1 FSTL4 COMTD1 ACSL1 SPHKAP ZCCHC12 MUC7 DPP6 SLC16A6 PRUNE2 CACNG3 SP140L GLRA3 GPR12 ADCY1 RHOB FMN1 DDX60L SLC15A1 CIMIP7 RPH3A CREG1 OR2L5 ASXL3 GOLT1A YPEL2 PDE4A SYNGR3 SEMA6A PGGHG LRRC39 SEC14L5 EMX2 RASD1 NPIPA5 RTN4RL1 CACNA2D1 KCNK3 SLC35F5 NPIPB11 PKNOX2 JAKMIP1 RTN2 LPAR5 CFAP141 MC1R HS3ST4 PI4K2A ABO CHRM5 ANK3 RAB3IL1 FBN1 PPFIBP1 LINGO1 FAM78B ZNF697 WLS PITPNM2 PPP1R36 EBF2 IRX2 TXNDC16 WDR97 FOXP4 GIPC2 PEAK3 S100Z CASS4 SLC24A2 EDN1 HIVEP3 SLC19A1 DSEL PPM1H GRIA4 PCDHB4 STARD13 RAB3C TLCD4 ENPP6 TMOD1 TMEM130 PDZD2 PNPO ADAM28 RAB26 AKAP6 TAPT1 QPCT DACH1 ITGA3 IER5L POF1B SGIP1 PCSK1N GRK3 NCKAP5 LRRC8C MKRN3 NOXA1 PID1 ZDHHC23 FRMPD4 RAB27B COXFA4L2 GALNT13 TMEM121B CDHR1 SYNE3 PGAM2 KCNA5 LRRC36 OTP CAV2 AATF RPGRIP1 IRX5 NRCAM KIFAP3 BMPR1B SCD5 PLPP7 RTL4 ASB2 GPRIN3 KCNA3 ZNF511-PRAP1 CSNK2A2IP LRFN5 ERVMER34-1 PALMD SRRM3 ADH6 SEMA3B HS3ST3B1 CCDC184 RABGAP1L PCDH9 ADAMTS13 FUT9 EBF1 CYSRT1 DISC1 ATP6V0A4 SHISAL1 ATP8A2 TSKS DNER GJD2 PDE1B RRAD CACNA1I KRT8 KDM7A LDB3 KCNAB1 SNX10 FAM20A FAM241A COG3 SHFL C1QTNF2 CDH23 FAM228A CD247 FAM133A WSCD2 MTURN KAT6B FRMPD3 EEF1A2 CREG2 ACSL6 DKK3 CACNA1G FXYD7 NETO2 STPG1 GNB3 PLEKHA1 ESRRG FNIP2 DNMT3B COL28A1 HTR1B DIRAS2 SDK2 DCDC2C SRCIN1 KIZ ABLIM1 VSNL1 CLDN18 SCN3A KCTD21 CXXC5 EPB41L1 FRMD3 MAPRE3 MYT1L PBX3 PMEL VWC2 NTF3 EGFLAM CYP19A1 IL1RAPL1 BMPER CHADL SYT7 FNDC5 CHRM2 BMAL2 DCC DNAJC5G ICAM5 GPR68 MATN1 CLCN2 ZYG11B MROH6 RTP1 TAP2 NOVA2 IGSF21 TMEM74 GFRA2 PFKFB1 SLC6A7 PTH2R IFNLR1 WFDC1 SYT4 SP100 ARHGEF12 ZMAT4 CEBPB PTPRE POU6F1 RBP4 PARP8 NUDT18 DOK6 CACNA1D UNC79 GET1-SH3BGR SELENOV ONECUT2 PSD2 IRX1 OPRL1 LASP1NB DGKQ TRPV5 SCN8A FAM117A ST6GAL1 KDM6A CDH7 FAM169A ANKRD24 UNC5B NPB CLCN3 TCEAL6 SERINC5 PACS1 MORN3 ZBTB7C VAV3 TRPM4 CERS4 CHST11 RBMS1 TNN SLC43A2 KALRN GNPNAT1 C1orf74 HJV RNF207 MTUS2 ATP1A3 PLEKHA6 MEIS2 COL6A1 HSF4 TAL1 FBXO27 MCF2L2 FOXP2 CASK TEX35 THSD1 TRPC5 REPS2 APLP1 EPB41L4B SV2C IL17RB C11orf87 CHL1 MAB21L2 SERPINB9 RBP1 UCP1 KDM4C CADPS TMEM260 PTK6 GALP NPSR1 SFRP5 NLRP3 MAML2 EPHX3 PRNP GRIK1 RASEF TMEM233 AKR1C2 ARSG HPCAL4 ASIC3 SLC2A13 ETS1 PPFIBP2 HPGD EPHA10 PTPRG CHAC1 KCNJ6 GRM1 NDRG1 FLT1 SLC22A7 RUNDC3A AMER3 SLC9A7 KLF8 EGLN2 BAALC PDZRN4 RASA4 RTP5 SRGAP3 MEAK7 ICA1 AP1S2 SH3GL2 IZUMO3 GLIS1 CEACAM21 NIBAN3 RERGL GNG2 TFEC GPR158 SORCS3 POU6F2 GATA3 BACH2 TMEM59L HAPLN2 ENTPD3 C8orf89 DOCK3 NIPAL3 HS3ST2 DNAH5 ZNF843 UBE2QL1 NECAP1 TMEM167B OSBPL6 CFC1 ZNF319 SCRN1 IRGM LRRC53 DNM1 SMAD9 CAMK2B C1QTNF4 BAIAP3 IRS1 GALNT17 TOX2 ZC2HC1A HYPK SEMA3C ANKS1B RIMS3 TUBB4A ARHGAP8 TMEM196 NTRK2 FAM131C THSD7A GLDN FOXP1 ANKRD44 LRRC3B MAF OLFM3 PBX1 NLGN1 EFR3A STMN2 NRSN1 HMX2 SLC16A14 OR51D1 TRIM21 KL FRMD5 TSLIG3C GPR146 DMTN C1orf226 ASTN1 LDB2 TFAP2A SMIM18 SVOPL SYT13 UTRN BIK DNM3 GRB14 BNIPL RYR3 ATP8A1 OLFML2A ZCCHC14 PLPPR2 PDGFD UNCX SDK1 CYP4Z1 PLK2 PTCHD4 FAM229A ETNK2 STC1 STK32B PPP1R1A CEL DOCK4 SLC16A9 GOLGA6L7 UGCG CDH10 SLC38A4 HIC1 STX3 LCMT2 TAL2 SLC25A27 CAMK2A FGD5 AARS1 INPP1 CES4A CPNE7 VWA3B ITIH5 TNS1 PLD5 NRN1 KDM5D KRT222 CDH13 LUZP2 SH3BP5 NGB ACKR1 CNNM2 CNTN3 KIFC3 NIPAL2 ULK2 REEP1 RCAN2 FAM234B NSF CARMIL1 PITPNM3 NHLH2 GRM8 PKDCC CREB3L1 MAP3K9 FRRS1L ARID1B TMPRSS12 ASIC2 EBF3 TMEM74B GPR153 PCP4L1 RORA HMX3 USP31 CALY P2RX3 CRHBP RAPGEF2 LRRC4C ROM1 TOGARAM2 DNAH8 FZD1 SAXO1 CMTM4 TRIM9 IGSF3 SYNDIG1L SAMD10 LCA5 KCNA4 LRP11 SAMSN1 STXBP5 PLXNA1 ASPHD2 EDEM3 NOL4L DPYS RHOH FAM204A SEPTIN3 KCNH2 MTCL1 ENDOD1 ANO5 SOCS1 PFKFB4 MYO5B SLC25A44 LRRC26 ST18 KCNN2 ADAMTS2 NAP1L5 DSCAM BEND4 TMEM51 MAP1LC3B2 DPYSL3 GPX2 PTPN4 SYNM SLC4A10 BIVM-ERCC5 NRG2 KLHL32 ASTN2 RAPGEF5 LACC1 CACNG6 ATP13A4 MSH4 ZNF285 PRRT2 CDH8 CCNB3 CD44 RYR2 SH3PXD2A SPDYE12 KIAA1549L CABP1 COL12A1 CNTNAP4 PLEKHG4 SLC9A2 ISM1 GLRA2 MAP3K5 DACT1 SLC30A3 FAXC ATRN FAM186B MLIP CCL2 ADAMTS18 PLCH2 PSEN2 MEP1B CARD14 GRIN3A KLHL36 NTM NALF1 ZNF792 ZNF365 ANKRD28 STOML1 LGALS3BP AJM1 TAB3 MGAT3 SMARCA2 TSPOAP1 SLC29A3 RPP25 HBZ TVP23A ADGRE5 MAST4 LHFPL3 CAPN14 TGFBR3L KCTD1 SOX14 PTGFR NIBAN1 ARHGEF3 NHLH1 RIMS2 CACNA2D3 SGPP2 PDE8B SERP2 MAGIX LAYN ALOX12B LRGUK HAAO PIK3CB ARNT NSMAF MYO18B NDST3 MCC SLC7A14 CPLANE1 MARCHF11 RUNDC3B ST8SIA3 RAMP1 ARG1 SEMA4G DDX4 MBP NKAIN3 NRP1 UNC5C GABRD HYAL3 PLS1 ARHGAP29 APOE LY6G6C MATN3 DEGS2 THRB FAM110B GPR6 SCN3B CLDN3 SLC32A1 COL5A1 CPHXL2 PSD PURG ATRNL1 RAB11FIP2 NOS1AP LGI2 RIMS1 AUTS2 RELN AGMAT GUCY2C SLC1A4 CHST1 MAGEE1 MTHFD1L SLC4A3 AIG1 FREM2 NKX6-2 COXFA4L3 IL1RAP ATP9A CFTR NHS MFHAS1 ERBB4 SEZ6L TEX2 CYB5D1 NRXN1 PHF24 FABP12 INAFM1 KIRREL1 ATCAY OPCML TBC1D2 KLHL1 ZNF211 LRRC24 B3GALT2 TNIK DLG5 GPR34 KCNMB2 ATP6V1A FAM171B JHY PAQR9 HTR1E WNT4 LHFPL4 LRMDA MKX CLCN4 PDS5B SLC5A3 PPP4R1 ZNF229 CYP4X1 KLHL42 TBC1D30 SEMA3A FBXL8 TSC22D3 MDGA2 SLC22A3 SMPD3 RASGEF1C L1CAM HDAC7 RERE SOWAHA DCLK3 ENOX2 SEMA4F PRR16 HMOX2 SPMIP8 SH3RF1 ZSCAN20 NAAA ZBTB47 CCSER1 ITGA5 PDE4DIP TMEM108 RGS7 NYAP2 MARVELD3 HAVCR1 FBLL1 CLVS1 APC2 CNNM1 TAC1 FIBCD1 PGAP1 NSUN6 CYB561 ONECUT3 PAQR6 UPK2 NEFM MT1G GK ADAP1 PALM3 PRKCA CTTNBP2 SERGEF DTWD2 PCLO NPIPB12 BOK KCNA2 EPHA4 FGF1 EPHA7 PNMA3 HACD1 EPHA3 FLRT2 NTNG1 AGAP1 SMURF1 PFKP CKMT1A SYDE2 APC SULT4A1 KCNB2 PRKCB RSPH9 SLC6A5 GAP43 ANKRD55 HACD2 TBKBP1 MACROD2 FTCDNL1 MTSS1 ZNF559 DMBX1 OTULINL PLCL1 CXADR WNT8A LRRC55 SAMD5 ZFHX3 NELL1 SNAP25 PLXDC1 BDNF FGF10 DGKE ZNF385C NBL1 PDE1C FAM90A1 LORICRIN GK5 HAS3 EEIG2 PRKCH CNTN1 CRY2 PFN4 KCNQ3 MT1E ULBP1 HIP1R PROCR CA6 SGK3 ZGLP1 COLEC12 RET TRIB3 CCDC39 BAHD1 B3GALT5 ATP4A ZNF503 SKOR1 ADCY8 SNX30 SLC1A2 C1orf232 OSBP2 NAV2 ABCA13 GUCY1A2 DTX1 EPB41L5 CDON C2orf66 SPEG ASIC4 PPP1R9B ZSWIM2 CNGB1 LHX1 PRKCQ TLE1 CHST15 RGL3 MSX1 PAK5 BEND6 TAFA1 LINGO2 TUNAR MTMR7 CALB2 KLF5 ADGRB1 APOA1 GPR107 GPR155 PAX5 DOK5 PLAAT5 PTPN5 ENO2 ADCY9 LANCL2 PCDHB7 ALAD AQP5 PLCXD3 FUT2 EML6 KLHL3 BBS5 SEMA3D SYT5 POU4F1 CRIM1 ZNF630 KCNT1 ROGDI LURAP1L GRM3 RETREG1 GALNT15 DCUN1D3 ZNF404 SP5 MAML3 B3GALNT1 P3H2 SYNPR LRTM1 SLC27A2 GPR61 HECW1 SNAI1 SLC41A2 ICA1L ESRRB PPFIA2 PIP4K2B TTC34 LHX5 KCNJ9 MAN1C1 PCDH7 ABCG4 SCAI B4GALT6 RNF152 KLHL10 RERG RALGPS1 ITGA4 OPRK1 PRDM7 TAS2R30 GPR22 SLC1A1 CBFA2T3 PRSS55 ADAM22 NRG3 ST8SIA1 SMCO2 RAB31 RBM11 KCNK13 PCDH19 ABCC11 HTR7 PRSS12 VSTM2L FNDC11 ZNF804B SCN2B PLBD2 GCNT1 HCN3 NECAB2 CAB39L OXTR TAFA4 SOX15 AGT MAPT DPF3 RPS6KA2 MID2 MAP4K4 TC2N ZNF25 SNCB DRC4 SLC8A1 SLC17A6 HBQ1 ANK1 NPM2 PLA2G10 OSBPL7 NCAM2 ELAVL4 PRR19 SIAH3 WNT5A VAMP2 AZU1 PIK3C2G LRP12 ZDHHC22 GRM7 HSD11B2 MBOAT2 DUSP26 RAB3A SH3BGRL2 NRG1 DYNC1I1 REDIC1 STRC ZNF385D HCN1 KCTD12 NXPH4 ADGRL3 CADM2 BHLHE41 RHEX LMO2 MYH2 CDS1 TMC7 ZKSCAN3 TENM2 GNAL GALR1 NECAB1 SCN2A STON2 CNGA3 RTN1 SLC12A2 KCNMA1 PTGR3 SLCO1B1 PPP3CC FAIM2 NRTN FRY ENG CLIC5 CEP170B ZNF395 RALYL CHRNA4 RIMBP2 PCOLCE2 EMCN SPP1 GNRH1 LYPD5 ADCYAP1 CNR1 ZBTB38 VAT1L SCX SLC22A15 MBOAT4 ADAM29 KLF2 INA UTS2 ADAMTS20 STAMBPL1 PRKCE SNCAIP TEKT5 TMEM175 RTL9 TPST1 SNPH ENPP3 BFSP2 SLC16A7 NAPB GPR149 TSHZ1 IGF1 GSC2 KCNE4 ABCA7 TNFRSF25 DNAJC28 TRPC5OS TEX48 PTPRO ZNF555 CERS3 SNAP91 SPOCK2 ELMOD1 CADM3 FUCA1 ATP6V1G2 RFLNA CPEB3 RNF228 SORBS2 SYNE1 PRICKLE2 PDGFA HPCA EPS8 GALNT18 MLXIPL PARM1 PNMA8B KHDRBS3 GABRA4 KAZN PAG1 CDH18 KCNIP1 GXYLT2 ACTG2 GNPTAB EMB PTPN3 TMCC3 MPZL3 TMEM229B NCMAP SAMD8 TMEM179 LYST MAOB RD3 GPM6A
Column: 41398_2026_4396_MOESM7_ESM.xlsx-Table_S2-B2_GABAergic_projection_neurons_1

Genes (1428): HTR1E PSPN TLL1 ZFP28 SLC2A6 FCRLB RCAN3 HSPA12A GFRA1 PPARG PGBD5 PCDHGB7 TNFAIP2 VWC2L CAMK2N2 NLGN1 PRLR ACKR4 HDAC11 OR51D1 XKR9 NAP1L5 SLC16A2 OCEL1 PNMA3 KLHDC9 SEMA3A GALP CARMIL3 TBX19 PFKFB1 NEFL ZMYM3 CDS2 TMEM145 ATP6V1G2 DNASE1L2 CCDC116 TDRD12 TNFRSF12A NPY1R ATP1A3 PRKCZ CCNB3 NDN NPAS4 SEMA4A RIBC1 KIFC3 TMCC3 FABP6 SIAE RERG DDAH2 IRS1 ABCA9 UNC13C PLXNA3 CHKB ADAM28 ASB18 SCN3A BLNK S100A10 F11R CFAP276 CRYGS ACAP1 CELF5 MYO16 GAP43 SEMA4F MGAT4B PON1 GRK5 CBLN2 TMX4 SHOX2 PARM1 CDH12 CDH18 STAMBPL1 PTPRN2 SH3PXD2A SYT4 TSPOAP1 DPYD BEGAIN PNMA8C NALCN CD44 GALR1 PTCH2 EMID1 ZNF275 PPP2R2B KIAA0930 LMNTD2 CRIM1 TVP23A NTRK3 RILP MAMSTR NHERF2 SMKR1 ANO1 ZBTB46 SIDT1 LRRC55 SANBR DPF3 DUOX1 AGTR1 ST8SIA6 KCNAB1 RELL2 USP27X C2orf81 KISS1R HAGHL KY BRINP2 DGKG ZC3H11D ATP6V0E2 MAP6 GNG2 CCDC80 OR2L3 GRPR THSD7A WNT4 PRR7 SLC16A8 ADCY2 DIRAS2 LRRC24 GPRIN2 MATCAP1 CASKIN1 USP35 MYH7 NRXN1 SGPP2 CEP126 NUDT18 FAM47E PTPRO EPX MAN1A1 SPOCK1 RNF112 PRLHR CNGB1 SDSL MMP9 CIBAR2 TTC36 FREM3 TPPP3 TRIM46 EPB41L1 MDGA1 FAM133A FNDC10 NLN CDH9 DPYSL3 MAPK13 CNGA3 SPOCK3 SCML4 STXBP5 KIAA2012 NECAB1 KIF5A DNAJC6 PCDH12 ARHGEF10L ADGRG4 RBP2 SLC25A22 C2orf80 DNAJC12 KNDC1 DCHS2 FLACC1 VWA5A NPFFR2 KCND2 ARMC3 FAM171A2 NEIL1 GOLT1A VAT1L DUSP18 GALNT9 ANKRD36 TMEM232 GCK AKR1D1 TUBB2B SERPINB9 RIIAD1 MAML3 DACH2 ANKRD24 DLG5 KLHL3 MAB21L2 ISL1 LYST PLD3 ADAMTS19 KCNQ4 ADAMTS13 MFAP3L GPR179 DDX25 C6orf136 FBXO27 ZBTB8B PHACTR3 GRID2IP ABTB1 PPP1R14A PIP5KL1 TSPAN16 C1QTNF4 SLC25A14 MUC12 GREB1 ANK3 NTMT2 ETV2 ADGRL4 CLU ODAD3 DNAJB13 TPBG SLC24A5 KIF26A CDK5R2 JPH4 STPG4 AKR1C2 STMN2 TOP6BL MROH1 CNTNAP5 CCDC7 TMOD2 HIC1 FAM241B PTGES3L C8orf89 FBXO15 RYR3 TMEM144 USH2A OR3A2 MBLAC1 ASPRV1 MRAP2 CIMIP6 PCDH9 SH3GLB2 SLC24A3 NHLH1 APLP1 UNC5B HAGH RGS22 C3orf18 MEGF6 DOCK5 IGSF5 SSH3 NRG2 CAPS2 SYT16 RTL8C RAB3B PGR BAIAP3 SLCO6A1 LRRC63 RSPH9 CDKL2 RGS9 LRRC73 PPP1R17 IFRD1 PTPRN TEKT5 PLCB2 SPTLC3 RNF146 ENOX1 KCNJ2 SH3BGRL2 PCDHA12 SFMBT2 TSHR ANO5 TMEM63C XPR1 ABLIM1 SEMA3C FAM163A MAPT IQSEC3 GET1 CLCN5 GPR155 ITM2C LRRC4C CIMIP5 TOR2A BANK1 SEMA4B PCSK1 HCFC1R1 FREM1 SYT9 GOLGA6L2 SKOR2 SLC1A2 KCNJ6 BATF3 RENBP ROGDI DCAF4L1 PLXNA1 IQCM RET OPRM1 HSD11B1L RAB27B KCTD9 CNGA4 CFAP52 DOC2A PPP2R5B REEP2 LEMD1 ANKRD28 LBHD2 LMNTD1 RBP4 ANO4 PDCD1LG2 SMIM41 PGAM2 SLC17A6 CPA6 PLAAT3 KSR2 GALNT15 IL16 OTP SYT5 CAPN1 P4HA2 RSPO3 EMP1 MAP1B SLITRK6 BASP1 GPR153 RHOBTB2 NR3C1 HTR1B FIGNL2 HSD11B1 GRM4 NPHS1 AMPH APOBEC4 PCDHA13 CHRNA4 ZDHHC14 ARL8A TMEM150C SHISA4 GNRH1 B3GALT5 FSTL5 MGAT4C ICA1L POU6F2 PRSS3 GALNT12 ATP10B ZNF474 EDN1 BSCL2 ACVR1 KCNA2 EFNB3 GLT8D2 DDX4 GPR149 FRS3 CKMT1A ACTL6B MANSC4 PRX SVBP RSPO4 ERICH6 NRBP2 BSX LRRC74B KCNH2 INA CREB3L1 EFHB ADAM29 EPS8L1 SLC22A15 TMEM179 CEP152 SLC15A5 PCDH8 LAMB3 PCSK2 THRB F5 AK5 CCDC184 LRRTM1 TLE6 ADISSP LY75-CD302 TOX2 C3orf52 NALF1 SEPTIN5 ENO2 CHGB CACNA1H ZNF804A GPR162 ANKRD36B UNC5A RALYL DGKK ANKRD55 FIBCD1 USP11 C2orf15 GABRB3 GRAMD2A KHDC3L C6orf163 GLS2 SYCE3 PEG10 GRM2 GPR158 FHAD1 LAMC2 SMIM45 SLCO1B1 TAFA2 PCP4 BAIAP2L2 METTL27 SAMD14 ARHGAP26 STYK1 ACSL5 ARHGAP36 DCC ATP2B4 ARMCX1 LAG3 FXYD7 PTPRG PDIA2 LRATD1 COX7B2 PGPEP1 MEI1 DCLK3 MAOA MACC1 WNT9A SYN2 TUBB4A CATSPER2 WAS TMEM42 IL15 LMO3 ACOXL BEX5 FLRT2 MLIP PWWP2B GABRQ RADX ONECUT1 TTC39A EPHA10 WNT8A NEBL SFTPD RPH3AL IGFL2 TMEM25 PNMA5 PBX1 CDK20 TRANK1 MCTP1 IFIT2 OPRD1 RASA4B INSM1 GDPD1 SEMA7A GAB2 ARL6IP5 CXXC5 SVOP MAPRE3 GNG10 SYNPO2 MAFK DPP6 AJAP1 LRRC3 ANKRD13D AGBL1 PLXNC1 RTN4RL1 AMT SCG3 REM2 CPNE5 PCDHGA5 TMEFF1 RNF207 NEFM PSD MADD NME5 CFD UPRT CSRNP3 PPP4R4 TFAP2A RTN2 CCDC90B COL19A1 KCNC4 LINGO2 CES5A CAMK2B ZBTB7C CFAP126 DNAJC28 MEOX1 RNF228 PLPPR4 GABRA1 CD24 RTP1 SEMA6C PLK2 VSTM2L N4BP3 ATP6V0D1 SLC41A2 NR1I3 P4HTM ACTR3C PDE7B OLFM3 SLC45A1 RPS6KA4 KLHL10 FAM131C RXRG LASP1NB SLC7A8 THSD8 TP53TG5 CHST1 STK32B CCSER1 GSG1L TMEM255A FMN2 GOLGA6L4 STMN4 WSCD2 CALHM4 B3GALT2 EEF1A2 PCSK1N SLC17A8 CCNDBP1 ABCA3 FHL3 RPS6KL1 GPR22 EPCIP SLC35F4 UPK2 LPA GHR LRRN2 ABCG4 NABP1 CACNA1D MAGEC3 GARNL3 SOX30 PRKG1 C1orf232 MYOM1 NGB LRRC3B TMEM191B C2CD2L RGMB MISO1 POLN GAGE10 AK1 MMP2 SMIM10L2A LPCAT4 MINAR2 SEPTIN12 PRKAG2 BMP5 LASP1 GRM8 AHDC1 HACD4 RRAD OPRL1 SLC31A2 SLC6A7 LHX9 TLCD4-RWDD3 ZPLD1 RTN1 RAPGEFL1 TCEAL7 PIK3R1 TRAM1L1 ADAM19 CARMIL2 SCPEP1 NCDN RHOH COL15A1 KLHL34 GDI1 ZCCHC12 SLC5A7 TEKT2 DIO3 SAXO4 C17orf78 TAGLN3 KCNE4 EMB SERP2 IGFBPL1 GAS7 TTC9B CALY C5orf47 ABHD14A-ACY1 PNMA8B PIPOX TMEM53 COPZ2 WBP1 GLIPR1L1 PABIR3 EPB41L3 COL13A1 CDK5 PLD6 CNBD1 FAM9B KLF8 MAP7 ACOX2 CAMK2A AXIN2 STX1A FRMPD2 ABLIM2 PHLDA2 XDH MYO18B PAGR1 TERF2IP HAP1 LIPH SLC4A3 SLC8A1 SPAG8 ROBO1 CCDC24 FER1L5 TMEM213 KIF5C AHCYL2 PRDM6 KIAA0319 PLCL1 PGRMC1 MUC1 GABRB1 POFUT4 GJD2 PCOLCE WASF3 SLC35A1 LYSMD2 GABRB2 TAFA1 SEPTIN4 ZNF487 FAM124A SETDB2 KCNQ3 PDC TUBB2A OCM SPATA31H1 CCDC85A KIF21A RAB40A TMEM106A CTIF NCMAP OPTN THBS2 KLHL1 APBB1 ATOSB PCDH17 TMEM26 TMEM271 OR2L2 RGS17 TMEM196 C1orf50 INPP4B CCDC30 TMOD1 HTR5A SCX TRNP1 GABRA3 NR2F6 HCN1 KCTD21 MTNR1A RABGGTA LMO2 SPRN CRACR2B DNAH5 CRABP2 POU4F1 LAMP3 SMIM10L2B IGF2 PRRG2 TM4SF20 RASA4 ADAM7 INPP1 PSD4 NPFFR1 FAT2 TPST2 SYP ATP6V0B TENM1 DSCAML1 KCNAB2 ADORA2B MYL5 FGF19 CFAP97D2 MAPK3 ZPBP PIGP CHRNB4 HMX2 ADAM8 SLC10A4 TTC8 SAXO1 STK32A SLC2A11 PCDHGA3 PPP2R2C VWA5B1 DZIP3 CFAP107 ADAP1 PSD2 CNTNAP4 LIN7B CACNA1C SNCA MAOB TXLNB EHD3 TMEM178A COL1A2 ATP7B CD8A NOL4L GPR139 CACNA2D1 C1QTNF12 TNIK HCRT KCND3 TNNC2 CES4A REEP1 ARMCX2 ATP2C2 KIFAP3 DOK4 ZNF630 SLC27A3 PIP4K2A ATG9B GALNT13 MCRIP2 SHF GRIA2 CTNNA3 CR1L TMEM143 HPCAL4 VAT1 NDST4 ANKS1B ZNF511-PRAP1 PHYHIP SPIN2A ISLR2 KIF17 ABCA4 CD36 THBS3 PAFAH1B3 KIF25 AKR1C1 RAPGEF2 LRFN1 PCDH7 SHISA5 CNR1 RAMP1 SYT12 CCDC39 RPH3A ARHGEF4 ZBTB32 RIT2 NPDC1 PALM3 SLC12A1 SCN2A PLEKHA6 C9orf50 PATJ RGCC TMEFF2 ACVR1C NHLH2 RUNDC3A ZNF423 PNMA6A ACTA1 ABCD2 TMPRSS11F DNAH6 CALB1 STOML1 SPAG6 F12 HDC KCNJ3 RETREG1 HS3ST4 ZNF19 ABHD14A CRIP2 NYNRIN KMO AKAP14 ZIC1 SLC30A8 PDE2A TMEM74 PCDHA11 DNAI7 C2CD4C PCDHB16 GABRA5 SCN9A MGST2 RTP5 SLC24A4 PMCH FKBP1B MPP1 DPYSL2 CFAP95 ARHGAP29 RAB3A C1QTNF2 NPM2 NTRK1 HRH3 GALNTL6 MAPK8IP1 IQSEC2 GAS2 LCA5 RAB4B SP100 KHDRBS2 CELF2 ZC3H12D SNX7 SLC8A2 RAB40B TMEM233 CNIH2 NRCAM CRX DEUP1 FNDC11 PIM2 PRAF2 UBXN10 PIK3C2G KCNA4 SEL1L2 COL4A4 CHST4 MACROD2 DNAJB9 C2CD2 PTPN5 NACAD SLC50A1 TEX52 UTS2 DPYS GNG8 IRAK2 CCNP TGFBR3L GALNT16 C1orf226 CCDC112 ELAPOR1 TMEM130 RAPGEF5 C11orf87 TMEM151A ADAMTSL3 IQCH CYB561 C22orf42 SERPINE3 TMBIM1 TGFA JAKMIP2 SLITRK1 OPRK1 UCHL1 ATP6V0C CYSLTR2 TSHZ2 EVI2A PCDHB3 RAB9B NDRG1 KCNIP4 CTNNA2 CFAP221 PKP2 MGLL TMEM151B DENND1B KLHDC8B MMP17 RIPPLY3 RGL3 RGS4 WDSUB1 DMTN MPP2 IGFBP3 ACOT11 JAKMIP1 LOXL1 DUSP26 DOK5 APBB3 SNCG PALM CCDC28B TCEANC MINDY1 SOBP SRRM3 MRLN PGLYRP1 GNAT3 TMC2 DMD PDE4B DRD2 AHI1 GPR85 CFC1 GPR61 MORN5 PNMA8A FBXL13 PLPPR2 NDST3 LHX5 CADM3 NFASC SLC5A3 PPP1R3F RSPH1 ATRNL1 ARAP1 SNX30 CHD5 PPP1R1A FCHO1 PDGFB JCAD ST8SIA3 DLGAP3 PTPRE DCDC2 KCNJ12 CHL1 SPINK13 EIF4E3 MCF2L2 CFAP65 ME1 ARRB1 P2RX5 GSE1 CKMT1B IPCEF1 ARID3A SEMA4D IHO1 DNAH12 GPX3 TEX26 NIM1K NOD1 VCAN SCG2 ADCYAP1 ANKRD30BL CORO1A DDC MLLT11 RAB3C NSG1 FNDC3A FAM131A DTD1 FLNB DNM1 DLG4 MAST3 JHY GPR171 HMX3 EFNA3 TIMP2 NLRP1 TUNAR VWA3A PIK3R5 FEZF1 PTPN7 POF1B PRR16 GALNT3 DSCAM RNF212B PNMA2 ATP13A2 EMCN SMAD7 POU2F2 MPIG6B GRHL1 DEF6 PODNL1 NUTM1 COTL1 OR2L5 GLB1L3 ABCC10 TUB ACHE CPE PCDH1 PXYLP1 SEZ6L TRO PANO1 CEP112 BRINP3 GRID2 B3GALT4 ZIC4 AKAP6 TRABD2A NPTX2 GNAI1 SYNPO LRP1B C1orf53 TMEM59L DISP2 DOC2B SUSD1 NYAP1 GC DENND6B EYS CYS1 TIPE3 IQUB C17orf114 PANX2 LY6H GOLGA6L7 DYDC2 ADGRA1 CPNE7 GNRHR AGAP2 PPIP5K1 TMEM14A OLFML2B FILIP1 CLSTN2 HAS3 TMEM266 PCDH15 FAM171B ROBO2 ADA2 PLS1 AFAP1L2 ONECUT3 DNAAF1 FOXD1 RHOU DACT2 ABCD1 DOK7 SH2D5 CEBPD MAP1A SYT7 MICAL2 CLTB PSEN2 GNB2 SULT1A2 CALB2 SMIM17 ARSD PWWP3B MRC1 MCF2L KCNMA1 SLC26A7 ECM1 SUSD5 L1CAM NECAB2 ALK RASGEF1B PDYN PPEF1 BNC2 GABRG1 KLHL35 CD276 SSBP4 ONECUT2 RD3 KCNA3 SCN3B FXYD6 ARHGAP20 CASP3 PLPPR3 HRAS MTSS1 FRMD5 AP1S1 OXCT1 BLCAP CLN3 SPMIP2 BAALC MRPS6 LRRC56 FAM228A ELOVL4 F11 PTPRD IL13RA2 KIAA0408 SGCD LKAAEAR1 C16orf46 ERC1 SLC22A17 TBC1D2 PIANP TCTA ZMYND12 ZNF483 KCNJ9 HCN4 NRP1 RLN1 MAGEL2 EML5 TLCD3B ALKBH6 ABO KCNK12 STON2 EPPK1 CACNA1E MAPK8IP2 CFAP184 NDRG4 ELAVL4 MTURN ASPHD2 CEMIP LYVE1 CNTD1 C4orf50 CDKN2D HSDL1 OR8A1 RBP7 CEP19 SPAG4 TUBA1A CHCT1 CIMIP7 CCDC13 NRN1 KCTD4 LGI4 GRM5 TJP3 YWHAH CBARP ACOT2 SYT13 PINK1 SLC38A4 GRIK4 SEMA3D PLPPR1 IGSF10 BOK C5AR1 IDS SERPINE1 SEMA3E CA11 MSANTD3-TMEFF1 NICOL1 EPSTI1 UPB1 OSTN JADE2 PRKCE RGS11 GRIK5 GPR6 HS6ST3 CPB2 RFPL2 AKAP1 C1QL4 PITPNM1 OR2F1 UBE2QL1 AJM1 SLC18A1 GPRIN3 VWC2 DRC1 ARHGAP1 CLDN3 SMIM18 PLEKHH3 KLF7 MYH2 ROBO4 SLC26A11 MAP4K1 NRG3 B4GAT1 ZNF709 CLSTN3 TCN2 RARB ULBP3 NEURL1 KPNA7 FTCD BRICD5 INSM2 ADGRB3 PCDHGB6 NNMT ECHS1 KYAT1 ACSM6 BHLHE22 PRKAR2B TTC39B IL12RB2 ATP10A TNFRSF21 INSRR TUBB3 RGS2 CDH10 KCTD11 ANXA6 LDB3 MXRA7 NOS1AP CAMK1G DHRS12 TPRG1L SHISAL1 SVOPL KCNN3 SLC37A1 GPA33 MARCHF1 DUSP15 FGF18 CIB4 ABCA7 KIF21B C10orf67 MAGEE1 AP1G2 DKK3 CYB5D2 CABLES1 DBNDD1 TTC5 CHRM3 MRAS STMN1 INKA1 GLRA3 SLC44A3 AMPD2 NCAM2 CHST9 MYADM RALGDS RSPH4A RASAL1 PEX5L LRRTM3 CDH26 FBXL16 GPR176 CADM2 PDE9A DCTN1 PCDH11Y PFN4 ZSCAN31 SV2B KIFC2 PTGER3 NEUROD1 DGKB GNG3 ARHGDIG KLHL14 PACRG
Column: 41398_2026_4396_MOESM7_ESM.xlsx-Table_S2-B2_GABAergic_projection_neurons_2

Paper: PMC13774439 (part 1 of 4)
